Paper: PMC8728086
Source: Rummagene, which extracts columns of genes from supplementary tables. Genes are given as human symbols even where the study used another organism, and not in the table's order.

Column: fcell-09-791221.nxml--Symbol
Caption: (Figure 5D). Of them, 30 candidate genes were located in the largest PPIs network (**Table 2**)  List of 30 genes with significant changes in m6A and mRNA transcript abundance in bovine testesPeak startASPMCCNA1CENPJCEP57CUL3DBF4DLC1EGR1ELK4ETV1HES1HYLS1ID2LCORLLEF1MKXNR4A2OTUB2PKNOX1PLK4PPP2R5CPSME4PTENRNF126RNF146BTRIM32TRIM33USP1ZC3H14ZFHX4
Genes (29): ASPM, EGR1, DLC1, PSME4, NR4A2, PPP2R5C, ZC3H14, ETV1, OTUB2, HYLS1, CCNA1, PKNOX1, ZFHX4, PTEN, DBF4, MKX, TRIM32, LEF1, CPAP, LCORL, PLK4, CEP57, RNF126, ELK4, USP1, CUL3, ID2, HES1, TRIM33
